Paper: PMC11455910 (part 3 of 4)
Gene lists read by software from the paper's tables and supplementary files (Rummagene). Names were converted to human gene symbols, whatever the organism studied; row order is not kept.

Column: 18_2024_5418_MOESM1_ESM.xlsx-Table_S5-Table_S5_Signature_of_genes_co-upregulated_or_co-downregulated_in_PCa_tissues_at_both_mRNA_expression_and_m6A_levels
Genes (942): A1CF ABCA9 ABCC11 ABCC12 ABCD2 ABCG4 ABRACL ACRV1 ACSM3 ACTA1 ACTC1 ACTN2 ADAM11 ADAMTS5 ADAMTSL4 ADCYAP1 ADCYAP1R1 ADGRB2 ADGRB3 ADGRD1 ADGRF5 ADGRG2 ADGRL3 ADH1B ADRA2A ADRA2B AGR3 AGTR1 AHNAK2 AKAP12 AKAP19 AKAP5 AKAP6 AKR1C1 AKR1C2 AKR1C3 ALB ALDH1A1 ALKAL2 ALOX15 ALPK2 ALPK3 AMER2 AMH ANGPT1 ANGPT2 ANGPTL1 ANK2 ANKRD13B ANKRD22 ANKRD30B ANO4 AP3B2 APC2 APELA APLN APLNR APOH AQP7 ARHGAP28 ARHGDIG ARHGEF39 ARMC12 ART3 ART4 ASF1B ASIC3 ASPA ASPM ASTN1 ASZ1 ATAD5 ATP13A4 ATP6V1C2 ATP6V1G2 AURKA AURKB B3GAT2 B4GALNT4 BAALC BAIAP2L2 BCAT1 BCHE BCL6B BEST3 BIRC5 BMP5 BMP7 BMX BOP1 BRCA2 BRSK2 BTNL9 BZW2 C12orf75 C18orf54 C1QL1 C1QTNF3 C2orf92 C5orf34 C6 C6orf141 C7 C8orf34 C9orf43 CA10 CA12 CA13 CA2 CA3 CA8 CACNA1B CACNA1D CACNG8 CADM2 CADM3 CADPS CALML6 CALY CAMK2B CAMK2N1 CAMKV CAPN14 CASKIN1 CASQ2 CAVIN4 CBX2 CCDC102B CCDC150 CCDC178 CCDC188 CCDC3 CCDC74B CCDC78 CCDC80 CCDC81 CCDC87 CCDC89 CCER2 CCKBR CCL3L3 CCNA2 CCNB2 CCNE1 CCNE2 CD22 CD300LG CD36 CDC20 CDC25A CDC25C CDC45 CDCA3 CDCA5 CDCA7 CDH12 CDH17 CDH2 CDH23 CDH24 CDH8 CDK1 CDKN3 CDT1 CEACAM5 CELF3 CELSR3 CEND1 CENPA CENPE CENPF CENPK CENPS CENPU CEP126 CERS1 CES4A CETP CFAP20DC CFAP45 CFAP57 CFC1 CFD CHD5 CHGB CHN1 CHRDL1 CHRDL2 CHRM2 CHRM3 CHRNA3 CHRNA7 CHRNB2 CHST6 CIDEC CIMIP2A CIROZ CKAP2L CKM CLEC11A CLEC17A CLRN3 CLSPN CLSTN2 CLTRN CLVS2 CMA1 CNKSR3 CNTFR CNTN2 CNTN3 COL11A1 COL24A1 COL28A1 COL9A1 COLEC11 COX20 CPEB1 CPLX1 CPLX2 CPN1 CPNE6 CPNE7 CPT1B CR2 CRHBP CROT CSPG5 CSPP1 CTAGE8 CTNNA2 CTNNA3 CTSG CTSV CTXND1 CXCL13 CYCS CYP26B1 CYP2C8 CYP2W1 CYP4F8 CYSRT1 DAB1 DAPK1 DBH DBNDD1 DCC DCN DCT DDC DDIT4L DDN DECR2 DEGS2 DEPDC1 DEPDC1B DEPDC7 DGAT2 DGKI DIPK1B DIPK1C DISP2 DLGAP5 DLK1 DLL3 DLX1 DLX2 DLX5 DNAH5 DNAI1 DNAJC22 DNAJC6 DNASE1L2 DNASE1L3 DNMT3B DOC2A DOCK3 DOK5 DPEP1 DPP6 DPT DPY19L2 DPYSL4 DPYSL5 DRD2 DSCC1 DTNA DUS4L DYSF DYTN E2F1 E2F2 E2F5 EBF2 EBF3 ECSCR EDIL3 EDNRB EGFL6 EHD3 ELAVL3 ELAVL4 ELOVL4 ELOVL6 EMCN EME1 EME2 EML6 EMX2 EN2 ENO3 ENPEP ENTPD3 ENTREP2 EOMES EPCIP EPHB1 EPHX4 EPPK1 ERCC6L ESM1 ESPL1 EXO1 EXTL1 EZH2 F12 F5 FABP4 FABP7 FAM110B FAM111B FAM124B FAM131B FAM135B FAM163A FAM216A FAM237B FAM9B FANCA FAT3 FBXL6 FBXO41 FCAMR FCER2 FDCSP FFAR2 FGF10 FGF14 FGF22 FGF9 FGFR4 FGL1 FHL5 FHOD3 FIGNL1 FILIP1 FLNC FMO1 FNDC10 FOXI2 FOXM1 FOXP2 FSBP FSD1 FXYD6 GABRA2 GABRG2 GAL GALNT13 GALR1 GAP43 GAS2 GAS2L3 GATA6 GC GDF9 GEN1 GET4 GINS4 GIPC2 GIPC3 GJC1 GJC2 GLT1D1 GLYATL2 GLYATL3 GNAI1 GNAO1 GNG3 GOLT1A GP1BA GPC3 GPC5 GPIHBP1 GPM6A GPR12 GPR137C GPR156 GRB14 GRK4 GSTA2 GTSE1 GUCY1A2 GULP1 HAGHL HAND2 HAO2 HCN2 HECW2 HELLS HEPACAM2 HEY2 HJURP HMCN2 HMGCLL1 HMMR HNF1A HNF4G HOXA4 HOXB5 HOXC4 HPCAL4 HPGD HRC HSPB3 HTR3A HTR6 HYDIN IFRD1 IGDCC4 IGFN1 IGLON5 IGSF10 IGSF11 IGSF21 IL17RD IMPA1 INA INSYN2A IQANK1 IQGAP3 ITIH3 ITM2A ITPR1 JCAD JPH1 JPH3 JPH4 KCNG3 KCNH6 KCNIP4 KCNJ10 KCNJ3 KCNK17 KCNN1 KCNQ2 KCNQ5 KCNT1 KCNU1 KEL KHDRBS3 KIAA0319 KIAA1549L KIF11 KIF15 KIF18A KIF18B KIF1A KIF20A KIF23 KIF4A KIF5A KIFC2 KLB KLHDC7A KLHDC8A KLHL4 KLK14 KNL1 KNTC1 KRT16 KRTAP3-3 KSR2 KY L1TD1 LACTB2 LAMA1 LAMA2 LAMB1 LBH LETM2 LGI1 LGR5 LHFPL4 LIN7A LINGO1 LINGO2 LMNTD2 LMO3 LMTK1 LMX1B LNX1 LRP8 LRRC14 LRRC17 LRRC31 LRRC37A3 LRRC39 LRRC55 LRRCC1 LRRN3 LUM MAB21L2 MADCAM1 MAL MAMLD1 MAP1A MAP2 MAP7D2 MAST1 MAT1A MBIP MBNL3 MCMDC2 MDH1B MELK MEOX2 MEX3A MFAP5 MGAT3 MGLL MKI67 MLC1 MLLT11 MLXIPL MMP3 MND1 MNX1 MORN3 MOV10L1 MPP3 MRO MS4A1 MSH5 MSI1 MSX2 MT-ATP8 MTERF3 MTFR2 MTURN MUC13 MUC2 MUC6 MYBL1 MYBL2 MYH3 MYH6 MYH7 MYL5 MYO16 MYO1A MYO1H MYO6 MYOM1 MYOT MYRF MYZAP NAALAD2 NALF1 NANOS1 NCAM1 NCAM2 NCAPG NCAPH NDC80 NDP NDRG4 NECAB1 NECAB2 NEFL NEFM NEGR1 NEIL3 NEK2 NELL2 NGF NIBAN3 NKAIN3 NKX2-2 NLGN4X NMNAT2 NOL4 NOS1 NOVA2 NOX5 NPNT NPY1R NPY2R NR1H4 NRCAM NRIP3 NRK NRSN1 NSG1 NSG2 NTM NTRK1 NUDT6 NUF2 OGDHL ONECUT2 OPRM1 OR51E1 OXTR P2RX1 P2RX5 PACRG PATE1 PAX5 PAXIP1 PBLD PCBP3 PCDH12 PCDH19 PCLAF PCP4 PCSK2 PDE1C PDIA2 PEG10 PEG3 PENK PHGR1 PHOX2A PHOX2B PHYHIPL PI15 PI16 PIMREG PIP PIRT PITX2 PKD1L1 PKD1L2 PKHD1 PKHD1L1 PLAC9 PLCD4 PLCH1 PLCL1 PLCXD3 PLD5 PLEKHG7 PLK4 PLXNA4 PMEL PMFBP1 PMP2 PNMA2 PNMA8C POLE2 POLQ POLR2J3 PON1 POTEI POU5F1 POU5F1B PPARG PPEF1 PPP2R2B PPP3CA PPP4R4 PRDM16 PRELID3A PREX2 PRKG1 PRLR PRND PRPH PRR36 PRRT1B PRRT4 PRSS35 PSPH PTGER3 PTGFR PTGS1 PTPRH PTPRN PTPRR PTPRT PTTG1 PTX3 PUS7 RAB3C RAB6D RAB9B RAD54B RAD9B RALYL RANBP3L RASGRF1 RBIS RBM34 RBP4 RBPMS2 RDM1 RERGL RETREG1 RFX8 RGS11 RGS13 RGS4 RGS7BP RGS9BP RHAG RHPN1 RIBC2 RIDA RIMS1 RIMS4 RLIG1 RMI2 RORB RPH3A RPP21 RPRML RTEL1 RTL1 RUMY1 RUNDC3A RXRG RYR2 RYR3 SACK1H SAPCD1 SAXO5 SBSPON SCG2 SCG3 SCGN SCN2A SCN3A SCN4A SCN9A SCUBE1 SCX SDK1 SEC14L6 SEMA3E SEMA5B SEMG1 SEMG2 SEPTIN3 SEPTIN5 SERPINA4 SERPINA9 SERPINB11 SERPINI1 SESN3 SFRP5 SGK2 SGK3 SGO1 SGO2 SH2B2 SH3RF1 SHC3 SHD SHH SHISA2 SHISA3 SHOX2 SKA1 SKA3 SKIDA1 SLC10A4 SLC17A4 SLC17A7 SLC18A1 SLC19A2 SLC25A13 SLC35G1 SLC39A4 SLC41A2 SLC5A9 SLC6A2 SLC7A11 SLC7A14 SLC8A2 SLC8A3 SLCO5A1 SLIT3 SLITRK2 SLMAP SMCO3 SMIM19 SMIM30 SMKR1 SMTNL2 SNAP91 SNCG SOX8 SPAG16 SPC24 SPC25 SPINK5 SPIRE2 SPMIP1 SPON1 SRCIN1 SRL SRSF12 ST3GAL1 ST6GALNAC5 ST8SIA3 STAB2 STAC STIL STK32A STMN1 STMN2 STMN4 STRIT1 STX2 STXBP5L SULT1A2 SULT1C2 SULT4A1 SV2B SV2C SVOP SYN2 SYNGR3 SYNPO2 SYT1 SYT4 TACC3 TACR2 TAF7L TAFA1 TAFA2 TAGLN3 TBX1 TBX4 TBXA2R TCEAL6 TCF19 TCF23 TCL1A TDRD1 TDRP TEDC2 TENM2 TEX15 TEX22 TFAP2B TFPI TFR2 TH THPO THSD7A TIMD4 TLCD3B TM4SF18 TMC3 TMED6 TMEFF2 TMEM108 TMEM132A TMEM145 TMEM151B TMEM179 TMEM253 TMEM63C TMEM74B TMOD1 TMPRSS11E TMT1B TNFRSF13C TNIK TNNT1 TNNT3 TONSL TOP2A TOX3 TPX2 TRIB1 TRIM9 TRIP13 TROAP TRPC3 TRPM3 TSLP TTBK1 TTK TTLL9 TTR TTYH1 TUBB4A TYMS UBE2C UBE2T UCHL1 UGT2B15 UGT2B4 UGT8 ULBP3 UNC13A UNC79 VAT1L VGF VIP VIT VPS37D VSTM2A VTN VWA2 VWA5B2 WDHD1 WDR17 WDR62 WDR97 WNT10B WNT2 WSCD1 XRCC2 ZCCHC12 ZDHHC11B ZFPM2 ZIC2 ZIC5 ZNF276 ZNF367 ZNF596 ZNF680 ZNF7 ZNF862 ZNF883 ZNF888 ZP1 ZP3

Column: 18_2024_5418_MOESM1_ESM.xlsx-Table_S5-Unnamed_2
Genes (931): A2ML1 ABAT ABCC3 ABCC6 ABHD17C ABTB3 ACER1 ACHE ACOXL ACP3 ACP5 ACSBG1 ACSM1 ACVR1B ADAMDEC1 ADAMTS4 ADAMTSL3 ADCY10 ADGRE2 ADGRF1 ADGRG5 ADGRV1 ADM ADORA2B ADORA3 ADRA2C AGTRAP AJAP1 ALDH1L1 ALDH3A1 ALDH3B1 ALDH3B2 ALDOA ALOX15B ALOX5 ALPP AMN AMOT AMPD1 AMPD3 AMTN ANGPTL4 ANKDD1B ANKRD37 ANO1 ANO7 ANO9 ANOS1 ANXA3 ANXA8 ANXA8L1 AOC1 APOBEC3H APOBR APOF APOL1 APOL6 APOM AQP11 AQP3 ARC AREG ARHGAP22 ARHGAP40 ARHGEF19 ARK2C ARPP21 ASTN2 ATF3 ATP8A2 ATP8B4 ATXN7 AVPI1 AZGP1 B3GNT3 B3GNT8 B4GALT1 BACE2 BAMBI BATF BBOX1 BCL11B BCL3 BHLHA15 BHLHE40 BMP2 BMP3 BMPER BPIFB1 BTG2 C11orf21 C11orf96 C4A C4B C5AR2 CALCA CALML3 CALN1 CAPN12 CAPN13 CAPN8 CAPNS2 CARD9 CASS4 CCDC169 CCDC33 CCDC68 CCK CCL2 CCL22 CCL23 CCL28 CCL4 CCN1 CCNI2 CCNJL CCR2 CCR5 CD177 CD1E CD207 CD226 CD300A CD300C CD3D CD3G CD5 CD6 CD69 CD7 CD82 CD8B CD96 CDH1 CDH22 CDH3 CDHR1 CEACAM1 CEACAM20 CEACAM21 CEACAM6 CEBPB CEBPD CFAP144 CFB CFTR CGAS CH25H CHAC1 CHADL CHI3L1 CHI3L2 CHIT1 CHP2 CHPF CHRM1 CHST11 CHST9 CIMAP1B CISH CLCNKA CLDN10 CLDN4 CLDN8 CLEC10A CLEC4F CLGN CLIC3 CLIC5 CLNK CNFN CNKSR2 COL10A1 COL17A1 COL22A1 COL8A1 COL9A2 COMP COXFA4L3 CP CPAMD8 CPB1 CPEB3 CPM CPS1 CRACR2A CREB3L1 CRISP3 CRISPLD1 CRLF1 CRYGN CRYM CSF1R CSGALNACT1 CSMD2 CSMD3 CSRNP1 CST7 CSTA CTH CTLA4 CX3CR1 CXCL1 CXCL10 CXCL11 CXCL17 CXCL2 CXCL3 CXCL8 CXCR4 CXCR6 CYB561D2 CYP21A2 CYP24A1 CYP27A1 CYP27C1 CYP2S1 CYP4B1 CYP4F11 CYP4F22 CYP4F3 CYSLTR1 CYTH4 CYTIP DACH1 DACT2 DCDC2 DCDC2C DDIT4 DEFB1 DENND2D DERL3 DHCR24 DHDH DHRS3 DIO2 DLK2 DLL1 DMKN DNAAF8 DNAH7 DNAJB1 DNAJB13 DNALI1 DNER DOK7 DPP4 DPYS DRC11 DRD1 DSC2 DSC3 DSG2 DUOX2 DUSP1 DUSP2 DUSP5 EDN2 EFCAB12 EFNA3 EGR1 EHF ELF3 ENDOD1 ENPP6 ENTREP1 EPHA6 ERICH5 ERVMER34-1 ESR2 ESRRG ETV2 ETV4 ETV7 EVX1 F2R F2RL2 F3 FAAH2 FADS2 FAM177B FAM3D FASLG FAT2 FBN2 FBXL14 FBXO2 FCGR1A FCGR2B FCGR2C FCN1 FCN2 FCRL5 FCRL6 FER1L5 FERMT1 FEV FGFR2 FHL2 FJX1 FLRT3 FMN1 FMO2 FOLR1 FOS FOSB FOSL1 FOXC1 FOXF1 FOXF2 FOXL2NB FPR1 FPR3 FRAS1 FRAT1 FREM2 FST FURIN FUT2 FUT9 FZD10 FZD2 GABRE GABRG3 GABRP GABRQ GAD1 GADD45B GADD45G GAL3ST3 GALNT14 GALNT5 GALNT9 GALNTL6 GAS1 GATA3 GCAT GCNT1 GCNT2 GCSAML GDA GDNF GFAP GFI1 GGT1 GGT6 GHRL GIPR GJB3 GJB4 GJB5 GJC3 GLIS1 GMPR GNA15 GNG5 GNLY GNMT GP2 GPR132 GPR141 GPR171 GPR174 GPR39 GPR63 GPR75 GPR87 GPRC5A GPRC5C GPRIN2 GPT2 GRAMD2A GRAP2 GREB1 GREM2 GRIA2 GRM7 GRP GSDMD GSTT2B GUCY2D GZMB GZMH GZMM H2AC6 H2AC8 H2BC18 H2BC21 H2BC4 H2BC5 H2BC6 H2BC7 H2BC8 H2BC9 H3-7 H4C5 HAMP HAS3 HELB HERC3 HERPUD1 HES2 HHIP HLA-A HLA-B HLA-C HLA-F HLA-G HMCN1 HNF1B HOXD10 HOXD11 HOXD9 HPCA HS3ST4 HS6ST1 HS6ST3 HSH2D HSPA1A HSPA1B HSPA6 ICAM1 ID1 ID3 IFI6 IFITM1 IFITM10 IGLL5 IHH IKZF2 IL10RA IL15 IL1B IL22RA1 IL27RA IL2RB IL2RG IL36R IL6 IL7R INAVA INHBA INHBB IQCN IRF7 ISG15 ISG20 ISM1 ISM2 ITGAM ITGB6 ITGB7 ITGBL1 ITIH6 ITPR2 ITPRIP ITPRIPL1 JAML JCHAIN JUN JUNB KCNC3 KCNH1 KCNH8 KCNK1 KCNK6 KCNMB2 KCNN4 KCNQ1 KCNS1 KCNS2 KCTD14 KIAA1210 KLF2 KLF4 KLHDC7B KLK1 KLK10 KLK11 KLRC1 KLRD1 KLRK1 KRT13 KRT14 KRT15 KRT23 KRT4 KRT5 KRT7 KRT80 KRT81 LAMB3 LAMC2 LAMP3 LCK LCN2 LDHD LDLR LDLRAD1 LFNG LGALS2 LILRA1 LILRB3 LMAN1L LMO7 LOC102723407 LOC102724971 LPA LPAR3 LRG1 LRRC2 LRRC26 LSAMP LTF LURAP1 LURAP1L LXN LY9 LYPD1 LYPD3 LYZ MACC1 MAFF MAPK13 MAPK15 MB MCOLN3 MDFI MED12L MFAP4 MIPEP MKRN2OS MMEL1 MMP25 MMP7 MN1 MPPED2 MS4A18 MS4A4E MS4A8 MSMB MT-CO1 MT1A MT1E MT1F MT1G MT1H MT1M MT1X MT2A MTHFS MUC1 MUC12 MUC3A MUC4 MXRA5 MYCL MYO1F MYO3B MYO5B MYOC MYOZ1 MYPN MZB1 NAGS NANS NAT1 NCMAP NEFH NEK10 NELL1 NEO1 NFAM1 NHSL3 NINJ2 NIPAL3 NKD2 NKG7 NLRP2 NLRP3 NLRP9 NOX4 NPTX1 NR4A1 NR4A2 NR4A3 NRG2 NRTN NSMCE1 NTF3 NTF4 NTN1 NTN5 NUDT18 NXPE4 NXPH3 OAS1 OASL OAZ3 OLFM4 OLR1 OPHN1 OPRK1 OR51C1 OR7C1 ORM1 ORM2 OVCH2 OXER1 OXGR1 P2RX2 P2RY6 PABPC1L2A PABPC1L2B PADI2 PAK1IP1 PAK5 PAX8 PAX9 PCDH7 PCDH8 PCTP PDCD1 PDE10A PDPN PEBP4 PER1 PERM1 PFKFB3 PGC PGCKA1 PHYHD1 PI3 PIGR PIM1 PIM3 PKP1 PKP2 PLA2G2A PLAAT4 PLAC8 PLCH2 PLD4 PLEKHF1 PLEKHS1 PLPP2 PNKD POTEH POTEM POU2F3 PPM1J PPP1R13L PPP1R15A PRAM1 PRDM1 PRF1 PRKCQ PRLHR PROM1 PRR15 PRR16 PRRG2 PRRX2 PRSS16 PRSS21 PRSS22 PRSS8 PSMB10 PSMB8 PSMB9 PSTPIP1 PTAFR PTGDS PTGES PTP4A3 PTPRU PXMP4 PYCARD QRFP RAB20 RAB43 RAB5IF RARRES1 RASD1 RASSF10 REEP6 RGL4 RGS1 RGS17 RGS18 RHBDL2 RHOB RHOV RLN1 RLN2 RND1 RNF144B RNF157 RNF39 RORC RPE65 RSPO1 RTN4RL1 RUBCNL RUNX1 RUNX2 RUNX3 S100A14 S100A2 S100A8 S100A9 S100P S1PR5 SAA1 SACK1B SARDH SCD SCGB2A1 SCGB2B2 SCIN SCML4 SCNN1A SCNN1B SCNN1G SDK2 SDR42E1 SEC11C SECTM1 SELE SELPLG SEMA3F SERINC2 SERINC5 SERPINA1 SERPINA3 SERPINB3 SERPINB8 SERPINF2 SERTM2 SGIP1 SGK1 SH2D2A SH2D3A SH3GL2 SHISA4 SHISA6 SIDT1 SIGLEC10 SIK1 SIRPB2 SIRPG SLA SLA2 SLAMF6 SLAMF8 SLC11A1 SLC12A2 SLC12A3 SLC13A3 SLC15A1 SLC15A2 SLC16A11 SLC16A5 SLC1A5 SLC22A10 SLC23A1 SLC25A48 SLC26A2 SLC26A4 SLC27A6 SLC2A10 SLC2A3 SLC2A9 SLC30A4 SLC34A2 SLC35A2 SLC37A2 SLC38A3 SLC38A4 SLC39A7 SLC45A1 SLC45A2 SLC4A4 SLC52A1 SLC5A1 SLC5A8 SLC61A1 SLC6A17 SLC7A4 SLC7A5 SLCO4C1 SLITRK4 SLITRK5 SLPI SMIM22 SMPD3 SNAI1 SNAI3 SNCA SNCAIP SNX20 SNX31 SOCS1 SOCS3 SOD3 SOHLH2 SOSTDC1 SOX15 SOX2 SOX21 SOX9 SP5 SP8 SPN SPNS3 SPRY1 SPSB1 SRARP SREBF1 ST6GAL1 STAC2 STEAP3 STIMATE STRA6 STX19 SULT2B1 SUSD3 SUSD4 SYNDIG1L SYT12 SYT13 SYT6 SYT8 TACSTD2 TAP1 TAS2R5 TBC1D10C TBX21 TBXAS1 TCP10L TENT5C TF TFCP2L1 TFF3 TGM1 TGM2 THEMIS THEMIS2 THSD4 THSD7B TLR2 TLR5 TLR7 TLR8 TMC5 TMEM125 TMEM132E TMEM139 TMEM178A TMEM26 TMEM40 TMEM53 TMEM61 TMEM63A TMEM79 TMEM81 TMEM92 TMSB15A TNFAIP3 TNFRSF11A TNFRSF17 TNFRSF18 TNFRSF19 TNFSF10 TNFSF14 TNFSF15 TNN TNS4 TP53AIP1 TP63 TPH1 TPRG1 TRABD2A TRAPPC5 TRIM17 TRIM29 TRIM46 TRPM2 TRPM6 TRPM8 TRPV4 TSC22D3 TSKU TSPAN1 TSPAN19 TSPO TTC22 TTN TUBA4B TXNDC5 TYMP UBASH3A UNC5A UNC5D UPK1A VEGFA VGLL1 VNN2 VSNL1 VSTM2L VTCN1 VWA5B1 WDR86 WFDC12 WFDC2 WFDC5 WIF1 WNT5A WNT7B ZBP1 ZC3H12A ZFP36 ZG16B ZNF215 ZNF385D ZNF573 ZNF683 ZNF750 ZNF792 ZNF827 ZSCAN23

Column: 18_2024_5418_MOESM1_ESM.xlsx-Table_S5-Unnamed_5
Genes (878): A1BG ABCC8 ABCC9 ABCG2 ACAA2 ACER1 ACOX2 ACP3 ACSM5 ACSS3 ACTA2 ACTC1 ACTG2 ACTN2 ACTRT3 ACY3 ADAM22 ADAMTS15 ADAMTS18 ADAMTS5 ADCY1 ADCY5 ADCYAP1R1 ADGRA2 ADGRB1 ADGRB2 ADGRB3 ADGRD1 ADGRD2 ADGRL3 ADH1C ADH5 ADRA1A ADRA1B ADRA1D ADRA2B ADRB1 ADTRP AFF2 AKAP12 AKAP19 ALDH1L2 ALKAL2 AMER2 ANGPT1 ANGPTL1 ANK2 ANKDD1A ANKDD1B ANO4 ANO5 ANO6 ANTXR2 AOC3 APBA2 APOB AQP5 ARG2 ARHGAP10 ARHGAP20 ARHGEF4 ARHGEF9 ARK2C ARMH4 ARSI ARTN ASB2 ASB5 ASIC1 ASPA ASPNAT ASTN1 ATCAY ATP1A2 ATP1B2 ATP6V1G2 ATP8B4 ATRNL1 AVPR2 B3GALNT1 B3GALT2 B4GALT6 BCHE BEX1 BICC1 BMP5 BMP7 BMPER BOC BSN BTNL9 C11orf65 C12orf56 C12orf75 C16orf96 C19orf81 C1GALT1C1L C1QL1 C1QTNF1 C1QTNF7 C3orf18 C3orf70 C5orf34 C6 C7 C8orf34 C8orf88 CA14 CA8 CABYR CACNA1B CADPS CALML3 CALN1 CAMK1G CAMK4 CAP2 CAPN5 CAPN6 CAPNS2 CARTPT CAV1 CAV3 CAVIN1 CAVIN2 CC2D2A CCBE1 CCDC136 CCDC178 CCDC8 CCDC80 CCDC85A CCDC89 CCK CCN5 CCN6 CD300LG CD38 CDC42EP3 CDH10 CDK14 CDKL1 CDKL2 CDO1 CEMIP CERS3 CES1 CFAP157 CFAP46 CFAP57 CFAP69 CFD CFL2 CHN1 CHN2 CHODL CHRDL1 CHRNA7 CIMAP3 CKM CKMT2 CLIP3 CLMP CLVS2 CNN1 CNRIP1 CNTFR CNTN1 CNTN4 COCH COL13A1 COL14A1 COL17A1 COL23A1 COL4A3 COL4A4 COLEC10 COLEC12 COLGALT2 COX7A1 CPA3 CPE CPEB1 CPED1 CPNE5 CPNE6 CPXM1 CPXM2 CRACD CRHBP CRIP3 CRTAC1 CSPG5 CSRNP3 CSRP1 CTTNBP2 CUX2 CXCL13 CYB5D1 CYP11A1 CYP51A1 CYS1 CYSLTR2 CYTL1 DAAM2 DAB1 DAPL1 DCAF12L2 DCC DCHS2 DCN DCT DDIT4L DEMA1 DENND2A DENND5B DES DGKG DHRS2 DMD DNAAF8 DNAH7 DNAJB5 DOC2A DOK6 DPT DPYS DPYSL3 DRD5 DSCAML1 DTNA DUOXA2 DUSP19 DYNC1I1 DZIP1 EBF1 ECHDC3 ECM1 ECM2 EDIL3 EDN3 EDNRA EDNRB EFCAB12 EFCC1 EFHB EGFLAM EID3 EIF5A2 ELAVL3 ELFN1 ELMOD1 EMID1 EMILIN3 EML1 ENHO EPCIP EPDR1 EPHA3 EPHA4 EPHA7 EPHB1 EPHX2 EVC EYA1 EYA4 F10 F7 FAIM2 FAM107A FAM171A2 FAM181B FAM240C FAM9B FAT3 FAT4 FBLL1 FBLN1 FBLN2 FBLN7 FBN1 FBN2 FBXL2 FBXL22 FCRLA FERMT2 FGD5 FGF2 FGF7 FGFR1 FGFR4 FHL1 FHOD3 FILIP1 FLNA FLNC FLRT2 FMN2 FMOD FNDC5 FOXD2 FOXF2 FREM1 FREM2 FRMD6 FRRS1L FSD1L FSIP2 FST FXYD6 FZD1 FZD7 FZD9 GABRA5 GABRQ GALNT13 GALNT16 GALNT9 GAS2 GATA5 GATA6 GCNT2 GDF10 GDNF GFPT2 GIPC3 GLI2 GLRB GLT1D1 GNAO1 GNAZ GNG4 GP2 GPM6B GPR155 GPR156 GPR161 GPR27 GPX5 GREB1L GREP1 GRIA3 GRIA4 GRIK1 GSTM3 GSTM5 H3-7 HACD1 HAPLN1 HCN4 HECW1 HEPH HGD HHATL HHIPL1 HIF3A HLF HMCN1 HMCN2 HMGCLL1 HMGCS2 HOGA1 HPCAL4 HPD HPDL HRCT1 HS3ST3A1 HS6ST2 HSD11B1 HSPB3 HSPB6 HSPB7 HSPB8 HTRA3 HYDIN ICA1L IGF1 IGFBP5 IGFBP6 IGSF1 IL17D IL17RD IL1R2 INHBC INKA2 INMT INSIG1 INSYN2A INSYN2B IP6K3 IQSEC3 IRAG1 ISLR2 ITGA8 ITGA9 ITGB1 ITIH5 ITM2A ITPKA ITPR1 JAM3 JAZF1 JCAD JPH2 JPH3 JPH4 JUN KANK2 KANK4 KBTBD11 KCNA2 KCNAB1 KCNB1 KCNC2 KCNE3 KCNG1 KCNH2 KCNH6 KCNIP1 KCNJ12 KCNJ3 KCNJ8 KCNK3 KCNMB1 KCNN3 KCNQ2 KCNQ5 KCNS1 KDR KIAA1210 KIAA1549L KIAA1614 KIF26B KLHL30 KLHL33 KLLN KNDC1 KRABD2 KREMEN2 KRT14 KRT74 KY LAMA2 LARGE1 LASP1NB LCNL1 LDB3 LDLRAD1 LEF1 LETM2 LGI3 LGR5 LGR6 LGSN LIFR LINGO1 LIX1 LMO3 LMOD1 LRAT LRCH2 LRP1B LRP8 LRRC17 LRRC2 LRRC34 LRRC3B LRRC4 LRRN3 LSAMP LTBP4 LUM LYPD6 MAB21L1 MAEL MAMDC2 MAMLD1 MAMSTR MAOB MAP1A MAP1B MAP1LC3B2 MAP3K20 MASP1 MATN2 MCF2 MCF2L2 MDGA1 ME1 MEOX2 MEST METTL24 MKX MLC1 MME MMP24 MRO MS4A2 MSRB3 MYH11 MYH6 MYL9 MYLK MYOCD MYOM1 MYORG MYOZ1 MYOZ3 NAALAD2 NAP1L3 NAT1 NCAPD3 NCKAP5 NCMAP NCOA4 NDC80 NDNF NDP NDRG4 NEGR1 NELL2 NEURL1B NEXMIF NEXN NIBAN1 NID2 NIPAL3 NKD1 NKPD1 NKX3-1 NLGN3 NOG NOS1 NOX5 NPNT NPPC NPR2 NPR3 NREP NRK NT5DC2 NT5M NTRK1 NUDT10 NUDT11 NYAP1 OBP2B OCA2 OGN OLFML1 OMD OPHN1 OPRK1 OR51E1 OR7A5 ORM2 OSBPL6 OXTR P2RX1 P2RX6 P3H2 PABPC4L PABPC5 PAGE4 PAH PAK3 PALLD PAPPA PARD6G PARM1 PARPBP PCDH10 PCDH18 PCDH9 PCDHB4 PCDHB7 PCDHGC3 PCOLCE2 PDE11A PDE1C PDE3A PDE5A PDE7B PDGFRA PDZRN4 PEBP4 PECR PENK PGF PGM5 PGR PHYHIPL PI16 PID1 PIEZO2 PITX2 PIWIL2 PKDCC PKNOX2 PLA2G2C PLAC9 PLCD4 PLCL1 PLEKHG4B PLN PLPP7 PNMA1 PNMA2 PNMA3 PNMA8A PNMA8C PNMT PODN POPDC1 POTEF PPARGC1A PPP1R14C PPP1R3G PRELP PRKAR2B PRKCA PRKCB PRKG1 PRKG2 PRKN PROB1 PROK1 PRPF18 PRPH PRPH2 PRR29 PRRG3 PRTFDC1 PSD2 PTCHD4 PTGES3L PTGFR PTGIS PTHLH PTN PWWP3B PYGM QPRT RAB37 RAB39B RAB40A RAB9B RAPGEF4 RARRES2 RASD1 RASGRF1 RASGRF2 RASL12 RBFOX3 RBM24 RBP4 RBPMS2 RDH11 RDH5 RECK RFLNA RFLNB RFPL2 RGL3 RGN RGS2 RGS22 RGS7BP RGS9 RIMBP2 RIMS2 RIMS3 RIMS4 RIPPLY3 RLN1 RLN2 RNF112 RNF17 RNF175 RNF180 RNF212 ROR1 RPE65 RPL39L RRAD RSPO1 RSPO2 RUNX1T1 SAMD14 SBSPON SCAND3 SCGB1A1 SCN2B SCN4A SCN4B SCN7A SCRG1 SCUBE3 SEC14L6 SEC23A SERPINA5 SERPINE2 SETBP1 SFTPA2 SFTPD SGCA SGCB SGCG SH3BGR SH3RF3 SHISA6 SHISAL1 SIGLEC6 SLC14A1 SLC16A10 SLC1A1 SLC22A3 SLC23A1 SLC24A3 SLC25A32 SLC2A4 SLC30A4 SLC38A5 SLC71A1 SLC7A3 SLC7A4 SLC8A1 SLC8A2 SLC9A3 SLC9B1 SLCO5A1 SLIT3 SLITRK4 SLMAP SLN SMARCA1 SMIM17 SMIM32 SMIM38 SMIM41 SMOC1 SMOC2 SMPDL3A SMTNL2 SNAI2 SNAP25 SNAP91 SOBP SORBS1 SORCS2 SP5 SPARCL1 SPOCK3 SPON1 SQLE SRD5A2 SRL SRPX SRSF12 SSTR2 ST6GAL2 ST8SIA6 STAC STARD4 STARD8 STK26 STK32A STK33 STMN2 STOX1 STRIP2 STUM STXBP5L STXBP6 SULF1 SVIL SYN2 SYNC SYNM SYNPO2 SYT15 SYT7 SYT9 TACR2 TAFA1 TAGLN TAOK3 TBX4 TBX5 TBXA2R TCEAL5 TCF21 TCN2 TDO2 TDRD5 TEKT2 TENM2 TENM3 TET1 TGFB2 TGFB3 TGFBR3L THSD7B TIMP3 TIMP4 TIPARP TM6SF2 TMEFF2 TMEM130 TMEM132B TMEM132C TMEM132D TMEM158 TMEM169 TMEM179 TMEM221 TMEM35A TMLHE TNFRSF19 TNIK TNMD TOX TOX2 TP53AIP1 TPM1 TPM2 TPSD1 TRABD2B TRHDE TRIL TRIM9 TSC22D3 TSLP TSPAN18 TSSK6 TUB TULP1 TVP23A TYRO3 UBXN10 UCHL1 UGT3A1 UGT3A2 UNC5C USP51 VASH2 VCAN VCL VENTX VEPH1 VGLL3 VIT VLDLR VSTM4 VSTM5 WFIKKN2 WIF1 WNK4 WNT16 WNT2 WNT9A WSCD2 XG XKR5 ZBED2 ZBTB8B ZMAT4 ZNF280B ZNF367 ZNF391 ZNF423 ZNF660 ZNF714 ZNF804A ZNF853 ZNRF3 ZSCAN1 ZSCAN20

Column: 18_2024_5418_MOESM1_ESM.xlsx-Table_S5-Unnamed_7
Genes (1143): ABCA4 ABCC3 ABHD11 ACAP1 ACHE ACP5 ACSM1 ADAM12 ADAM2 ADAM28 ADAM8 ADAMDEC1 ADAMTS14 ADAMTS3 ADAMTS4 ADAMTS6 ADARB2 ADAT3 ADCYAP1 ADD2 ADGRF1 ADGRF4 ADGRG6 ADM5 ADORA2B AGAP5 AGR2 AGR3 AGTR1 AHR AHRR AK5 ALDH1L1 ALDH3B2 ALOX5 ALPK2 ALPL ALS2CL AMACR AMH AMPD1 ANGPTL4 ANXA8 ANXA8L1 ANXA9 APBB1IP APLNR APOBEC3H APOBR APOC1 APOF APOL4 AQP4 AQP9 AREG ARG1 ARHGAP18 ARHGAP9 ARHGDIG ARHGEF26 ARID5A ARRDC2 ARRDC3 ARX ASCL1 ASPHD1 ASPN ASRGL1 ASS1 ATF7IP2 ATP1A4 ATP2A3 ATP6V0A4 ATP6V0D2 ATP6V1C2 ATP8A2 AURKB B3GALT5 B3GNT3 B3GNT8 BAALC BACC1 BACE2 BANK1 BARX2 BATF BBLN BBOX1 BCAT1 BCL2A1 BCL2L14 BCL2L15 BCL3 BCO1 BDKRB2 BGN BHLHE41 BIRC3 BLACAT1 BLK BMAL2 BMP3 BNIP5 BNIPL BPIFB1 BRME1 BSPRY C11orf96 C15orf62 C16orf54 C1QB C1QTNF3 C2CD4A C2CD4B C2CD4C C2CD4D C3 C4A C4B C4BPA C5AR1 C5orf46 C9orf43 CACNA1A CADM2 CADM3 CALCA CAMKK1 CAPN13 CAPN8 CARMIL2 CASP10 CASP14 CASQ1 CATSPER3 CATSPERB CBLN2 CBX2 CCDC141 CCDC169 CCDC188 CCDC68 CCDC78 CCL18 CCL19 CCL2 CCL20 CCL22 CCL3 CCNI2 CCNO CCR7 CCRL2 CD101 CD14 CD163L1 CD1A CD1D CD1E CD2 CD207 CD247 CD300LB CD300LF CD3D CD3E CD40LG CD6 CD7 CD72 CD74 CD8A CDCA2 CDH19 CDKN2D CEACAM1 CEACAM4 CEACAM5 CEACAM6 CEBPB CEBPD CELSR3 CENPA CEP55 CETP CFB CFI CFTR CGREF1 CH25H CHGA CHI3L1 CHI3L2 CHIT1 CHP2 CHRM3 CHRNA10 CHST9 CHTF8 CIITA CIMAP1B CISH CKMT1A CLCA2 CLCA4 CLCF1 CLDN1 CLDN10 CLDN3 CLDN4 CLDN5 CLDN7 CLDN8 CLEC18B CLEC3A CLEC5A CLIC5 CLNK CLSTN2 CMTM7 CNBD1 CNFN CNGA1 CNKSR2 COL22A1 COL28A1 COL9A1 COMP CORO7 COX6B2 COXFA4L3 CP CPB1 CPM CPNE7 CR1 CRABP1 CRABP2 CRACDL CREB3L1 CRISP2 CRISP3 CRYBA2 CRYBB2 CRYBG2 CSDC2 CSF3 CSMD2 CTAGE4 CTHRC1 CTSD CTSS CTSW CXCL1 CXCL16 CXCL17 CXCL2 CXCL3 CXCL5 CXCL6 CXCL8 CXCR2 CYBB CYP1B1 CYP21A2 CYP24A1 CYP26B1 CYP27B1 CYP2W1 CYP4B1 CYP4F12 CYP4F22 CYP4F8 CYSLTR1 CYSRT1 DAPK2 DAPP1 DBNDD1 DCSTAMP DDC DDX47 DEFB1 DEGS2 DENND1C DEPDC1 DEPP1 DERL3 DGAT2 DGKI DIO1 DIRAS3 DKK1 DKK2 DLGAP5 DLK1 DLX1 DMBT1 DNAH11 DNAH8 DNAJC12 DNAJC22 DNASE1L2 DNASE2B DNER DOK2 DRAM1 DSG3 DTX4 DUS1L DUSP2 DUSP23 DUSP4 DUSP5 E2F2 EBI3 ECSCR EDN2 EEIG1 EFNA1 EFNB2 EGF EGLN3 EIF5AL1 ELF3 ELF5 ELFN2 ELL2 EML6 ENPP3 ENPP6 ENTPD3 ENTPD5 ENTPD8 EPHA2 EPHA6 EPHX3 EPOP ERBB4 ERC2 ERFE ERMN ERP27 ERVH48-1 ESPL1 ESR2 ETS2 EVA1A EVX1 F12 F5 FABP4 FABP5 FAM110C FAM110D FAM167A FAM177B FAM20A FAM221A FAM221B FAM3D FAP FBP1 FCER1G FCGBP FCGR1A FCN1 FCN3 FCRL5 FCRL6 FERMT3 FEV FGD3 FGFBP1 FGFR3 FGL1 FGR FITM1 FKBPL FLRT3 FLT3 FMO1 FMO5 FN1 FNDC10 FOLR1 FOSL1 FOXI1 FOXJ1 FOXL2NB FOXM1 FOXN1 FOXP2 FOXQ1 FPR1 FPR3 FRMPD1 FUOM FUT2 FUT3 GABRB3 GABRE GABRP GABRR2 GALNT14 GALNT15 GALNT5 GALNTL6 GAP43 GAS2L3 GATA3 GCH1 GCNT3 GCSAML GDF7 GFAP GFI1 GGN GGT6 GHRHR GIMAP5 GJB2 GJB3 GJB4 GJB5 GLUL GLYCTK GMNC GNA15 GNG13 GNGT2 GNPTAB GOLT1A GPD1 GPR15LG GPR171 GPR39 GPR4 GPR68 GPR84 GPRC5A GPRIN3 GPSM3 GPX2 GRB14 GRB7 GRIN2A GRIN2D GRIN3A GRP GRPR GSDMC GSTA1 GSTA2 GZMB H1-2 H2AC25 H2BC4 H3C10 H4C11 HAL HAMP HAP1 HAPLN3 HAS2 HAVCR2 HBA2 HBB HCAR2 HCAR3 HEPACAM2 HK2 HK3 HLA-DMA HLA-DOB HLA-DQB2 HMMR HMOX1 HMX2 HNF4G HOXB4 HOXC4 HOXC6 HOXD10 HOXD11 HOXD8 HOXD9 HP HPN HPSE HRH1 HS3ST2 HS3ST4 HSD11B2 HSD17B13 HSD17B2 HSD17B4 HSH2D HSPA6 HTRA4 HYAL1 ICAM1 ICAM5 ICOS ICOSLG ID1 ID3 IER3 IER5L IFITM1 IFITM10 IFITM2 IFITM3 IFNAR2 IFNE IGFBP3 IGFBPL1 IGSF6 IHH IL10RA IL17B IL17RB IL18RAP IL1B IL1RN IL20RB IL21R IL23A IL2RA IL2RG IL32 IL4I1 IL6 IL7R INAVA INCA1 INPP5J INSRR IRAG2 IRAK2 IRF1 IRF7 IRF8 IRX3 ISM2 ISX ITGAM ITGAX ITGB2 ITGB4 ITGB6 ITK JAK3 JAML JSRP1 JUNB KAZALD1 KCNJ15 KCNJ2 KCNK1 KCNK15 KCNN2 KCNQ1 KCNS3 KIF18B KIF19 KIF21B KIF4A KLC3 KLF10 KLF16 KLF5 KLHDC7A KLHDC7B KLHL35 KLK12 KLK15 KLRB1 KLRC1 KLRD1 KLRF1 KMO KRT13 KRT16 KRT17 KRT19 KRT4 KRT6A KRT7 KRTAP13-2 KYNU LAD1 LAPTM5 LCK LCN2 LGALS9 LILRA1 LILRA2 LILRA5 LILRA6 LILRB1 LILRB3 LILRB4 LILRB5 LIPG LPA LPAR5 LPL LRFN1 LRG1 LRGUK LRIT3 LRRC39 LRRC4C LRRC7 LRRC9 LRRN1 LTF LTK LURAP1L LXN LY6D LY6E LYLDT1 LYN LYPD5 LYZ MACC1 MAFF MAGIX MAP3K8 MARCHF3 MARCO MATK MB MECOM MEDAG MET MFAP5 MFSD6L MGAM2 MGAT3 MICB MIDN MISP MISP3 MKI67 MKRN3 MLXIPL MMP1 MMP10 MMP12 MMP13 MMP19 MMP26 MMP7 MMP9 MOGAT2 MORN3 MS4A14 MSLN MST1R MSTN MT-ATP8 MT-CO2 MT-ND2 MT-ND3 MT1A MT1H MTFR2 MTUS2 MUC1 MUC12 MUC13 MUC16 MUC2 MUC3A MUC4 MUC5B MUCL1 MYB MYL4 MYO1F MYO1H MYRF NCCRP1 NCF2 NCF4 NCOA7 NEB NEURL1 NEURL3 NFATC2 NFKB2 NFKBID NFKBIE NFKBIZ NGEF NHSL1 NICOL1 NIPAL4 NLGN4X NLRP9 NME9 NNMT NOL4 NOS2 NOS3 NOX1 NOXO1 NPY NR4A3 NR6A1 NRARP NRXN1 NTM NTN4 NUAK2 NUDT8 NUGGC NXPE1 NXPE4 OLFM4 OR13A1 OR52I1 ORM1 OSBPL3 OSCAR OSR1 P2RY6 PADI1 PADI3 PALM3 PAMR1 PAOX PARD6A PARVG PATL2 PCDH8 PCDHB9 PCP4L1 PDE10A PDLIM5 PDZK1IP1 PER2 PGAM2 PGC PGCKA1 PGM2L1 PHACTR3 PHEX PHGR1 PHYHIP PI3 PIANP PIERCE1 PIGR PIM1 PIM3 PIMREG PIP PLA2G2A PLA2G4E PLAAT4 PLAC8 PLAT PLAUR PLCXD3 PLEK PLEKHG7 PLEKHN1 PLEKHS1 PLLP PLP1 PLPP2 PMEL PODNL1 POLR3G POTEI POU2F3 POU5F1 PPM1J PPM1N PPP1R1B PRDM16 PRF1 PROM1 PRR15 PRR16 PRR19 PRSS22 PRSS27 PRSS3 PRSS36 PSCA PSORS1C1 PTGES PTGIR PTGS2 PTK6 PTP4A3 PTPN22 PTPN7 PTPRM PTPRO PTPRQ PTPRT PTPRZ1 PYHIN1 RAB17 RAB26 RAB38 RAC3 RALGDS RAPGEFL1 RARRES1 RASAL1 RASL10A RBFOX1 RDH16 REELD1 REEP4 REG4 RELB RELN RELT REN RENBP REXO2 RFX6 RGCC RGS16 RHBDF2 RHBDL2 RHCE RHCG RHOH RHOV RIPK3 RNASE4 RNF157 RNF183 RNF186 RNFT2 ROBO3 RPGRIP1 RPL22L1 RPP21 RPS17 RRM2 RUBCNL RUNX2 RXRG S100A11 S100A14 S100A2 S100A8 S100A9 S100B S100P S1PR5 SAA1 SAA2 SAA4 SALL1 SALL3 SAMD10 SAMD5 SAMSN1 SBNO2 SCARA5 SCG2 SCGB2A1 SCGB3A1 SCIMP SCML4 SCN1A SCN9A SCNN1A SCNN1B SCNN1G SCO2 SCUBE2 SDC1 SDCBP2 SDS SECTM1 SELE SERHL2 SERINC4 SERPINA1 SERPINA3 SERPINB1 SERPINB13 SERPINB3 SERPINB4 SERPINB7 SERPINB8 SERPINE1 SEZ6L SGIP1 SGO2 SGPP2 SH2B2 SH2D6 SH3BGRL3 SH3BP1 SH3TC1 SH3TC2 SHBG SHCBP1 SHISA2 SHISA8 SHROOM1 SI SIGLEC1 SIGLEC10 SIGLEC12 SIGLEC7 SIGLEC9 SIPA1L2 SIT1 SKA1 SKAP1 SLA SLA2 SLAMF1 SLAMF8 SLC10A5 SLC10A7 SLC11A1 SLC11A2 SLC16A3 SLC16A6 SLC17A9 SLC1A2 SLC22A4 SLC25A10 SLC25A18 SLC26A2 SLC26A4 SLC26A5 SLC26A9 SLC28A3 SLC2A3 SLC30A2 SLC34A2 SLC35E4 SLC38A3 SLC39A2 SLC43A1 SLC44A5 SLC45A2 SLC4A4 SLC51A SLC5A1 SLC5A5 SLC60A1 SLC6A12 SLC6A14 SLC6A17 SLC6A19 SLC7A11 SLC7A5 SLCO4A1 SLITRK2 SLPI SMIM22 SMIM24 SMIM31 SMKR1 SMPD3 SMPDL3B SNCAIP SNTG2 SNX20 SNX22 SOCS3 SOD2 SOHLH2 SOWAHA SOWAHB SOX7 SP140 SPATA2L SPDYA SPHK1 SPINK1 SPINK13 SPMAP2 SPMIP5 SPN SPNS2 SPOCD1 SPOCK2 SPP1 SPTSSB SRARP SRPX2 ST6GALNAC5 ST8SIA5 STAT4 STEAP4 STIMATE STING1 STX11 STX19 SULT1A2 SV2C SYCE1L SYCP2L SYCP3 SYT12 SYT4 SYT6 SYT8 SYTL5 TACSTD2 TAX1BP3 TBC1D10C TBC1D3D TBX21 TC2N TCIM TCN1 TEAD4 TEDC1 TEDC2 TENM4 TF TFCP2L1 TFF1 TFF3 TG TGM1 TGM2 TGM4 TGM5 THBS1 THBS2 THBS4 THEMIS2 TIGIT TIPE2 TJP3 TLL2 TLR2 TM4SF1 TMC1 TMC5 TMC6 TMC8 TMEM145 TMEM154 TMEM156 TMEM176A TMEM176B TMEM178A TMEM184A TMEM210 TMEM217 TMEM238 TMEM40 TMEM45A TMEM45B TMEM71 TMEM86B TMEM88 TMEM92 TMPRSS11A TMPRSS11E TMPRSS3 TMPRSS4 TNFAIP2 TNFRSF11A TNFRSF12A TNFRSF18 TNFSF10 TNFSF14 TNS4 TPH1 TPRG1 TREM1 TREML1 TRIB1 TRIM17 TRIM31 TRIM47 TRIM58 TRPM2 TRPM6 TSPAN12 TSPAN13 TSPAN19 TTC36 TTN TTR TWIST1 TXLNB TYMP TYROBP UBALD2 UBE2C UBE2E3 UCP2 UNC5A UNC5CL UPK1A UPP1 UTS2 VASN VAV3 VGLL1 VIPR2 VMO1 VMP1 VNN1 VNN2 VSIG10L2 VSIG2 VSIG4 VSTM2A VTCN1 VWA5B2 WDR72 WFDC12 WFDC2 WHR1 WNT10B WNT7B ZACN ZAP70 ZBP1 ZG16B ZIC2 ZIC5 ZMYND15 ZNF385B ZNF385C ZNF385D ZNF683 ZP3 ZSCAN4 ZYG11A
